Source: Rummagene, which extracts columns of genes from supplementary tables. Genes are given as human symbols even where the study used another organism, and not in the table's order.

Genes (13): CD55, CDH11, CDK4, CDKN1B, CIDEB, GADD45A, LAMC1, MTAP, TANK, TFF3, TIMP2, TNFRSF1B, ZNF14
Column: or-27-04-0965.nxml--Genes
Caption: coagulation factors, gene transcription, translation and modification factors and cell adhesion and apoptosis-related molecules (**Table V**)  Part of the differentially expressed genes after ABCE1 inhibitionMTAPGADD45Caspase-7TANKZNF14P27KIP1CIDEBTIMP2TNFRSF1BCDH11LAMC1TFF3CD55CDK4

Paper: PMC3583587
